Paper: PMC12315878 (part 13 of 13)
Source: Rummagene, which extracts columns of genes from supplementary tables. Genes are given as human symbols even where the study used another organism, and not in the table's order.

Column: Supplemental_Table_S13.xlsx-Fetal-Gene_Symbol
Genes (2085): CYP27B1, ZFAND2A, CHMP1A, SPINK8, NOP53, RPS9, THUMPD2, NAA38, THBS3, ZNF439, YJU2B, TRIM65, NASP, SMG5, RAMAC, QSOX1, KLHL42, MDH1B, MGRN1, CREBZF, ZFP30, TNFRSF13C, LSM10, ATG14, TAS2R5, SESN2, COQ3, HLA-DMB, TSFM, SLC17A5, TMEM91, CLN6, MFN1, ERICH1, MLH3, CDPF1, SARAF, ATF5, THOC1, WDR97, BAG4, FECH, TMEM129, FCHO1, MRPL38, GPS2, PNPLA7, ZNF552, TXNDC15, ANXA9, CERK, ZNF154, EBNA1BP2, GDPD3, LSG1, PGAP6, ALG11, DRC4, PLCL2, TMEM14C, ERAP2, RBL2, ARVCF, COMMD10, SERP1, FCGBP, GBA2, TARS3, SNRPB2, MZF1, CLXN, ELP1, IDH3B, IFITM1, EFEMP2, NOL9, ATP9B, EIF5A, MEIOB, POMC, MRPL20, CRYGD, HERPUD2, TAS2R4, BBS10, ZNF561, CHMP7, SMARCAL1, ARID3B, KLHL27, ZNF226, ZNHIT1, ITPRIPL1, LSS, DIPK1A, ANKS3, NSG1, ZNF257, UBE4A, RAB27A, LRPAP1, OR9A4, ACP2, PHF10, UTP18, ZNF354B, CTC1, NIPSNAP1, DDN, MTPAP, IQCB1, ZSCAN30, ZNF814, CSRNP2, ZNF717, MAP3K7CL, C12orf60, PRSS53, ZNF641, CPNE1, ZNF253, SAE1, PASK, TMEM80, MICALL2, GGCT, NOC3L, CABP1, ZNF98, UBAP2L, RPL36AL, RPL9, EDF1, BTN3A2, MED17, CHEK1, RTEL1, NDUFAF8, OMA1, CCND3, RIMKLA, MSL1, PGBDF, ZNF429, GRB2, MTR, GUCA1B, WTAP, MRPL46, PKIG, TTF2, ZNF208, ALDH8A1, ADAMTS14, RPGRIP1, ZNF135, RPF1, PCNT, HSD17B14, ZCCHC9, TCFL5, PPIL6, DNAJC27, MAN2B2, SH3BGRL3, SAT2, ZBTB4, CCDC163, JAM3, HLA-DRB5, GTF2A2, ATP5MF-PTCD1, FRRS1L, ECSIT, MRPL35, ZNF181, MMP24OS, ZDHHC20, THTPA, YY1AP1, LMTK1, GSTP1, POLR1B, COX6A1, ICAM2, PGP, TIMM10, TOP6BL, ARIH2, MLH1, ATG4C, ARG2, PCM1, TUT4, GTF2H2C, DIP2A, ZKSCAN5, NIPAL3, HAUS1, RNH1, SNX22, C1orf174, DSTYK, TPST1, NCKIPSD, PER2, DDX42, SLC43A1, SDHC, KLB, FREY1, PCDHA12, CLNS1A, CCDC91, SULT1A2, DOP1B, ZNF605, CD151, BIVM, RPS10, ZNF587B, PCDHGA6, SLC68A1, WDFY2, TSLIG2, ZNF124, RBM23, VPS9D1, NCR3LG1, GNPAT, ATP9A, LSM1, ZNF649, ZNF8, SFT2D3, TRAF1, MTHFSD, PSMA7, CCDC7, ZNF493, KRABD2, TADA3, ZNF487, LRRC39, DNPH1, COX7A2L, PDF, MED31, ZNF554, LAMTOR4, MBTPS1, QNG1, ANXA7, FRA10AC1, RNF149, TOLLIP, CLEC18C, XRCC2, ALDH18A1, CAV1, CAMK1D, RANBP3L, GNG10, ERMARD, GSTM4, MYO15A, DPY19L4, BORCS5, PLEKHA8, GOLGA8N, ACTMAP, COMTD1, PES1, ZNF410, ZNF668, PTGR2, ARRDC1, ZNF221, FBLL1, ZNF451, AP3S1, ELL, ZNF233, SPATC1L, DTWD1, MCEE, GFER, TMEM44, FASTKD4, EXOC6B, KIAA1586, VPS26B, SLC25A39, ZNF506, DHRS4L2, LCN12, COL11A2, APOL2, AFG2B, ITPRIP, COQ4, PACC1, ULBP1, CUL7, SLC26A8, PFDN5, GRK4, COA8, SNX16, DDX20, S1PR2, LYAR, DDX17, TBC1D2, KIFC2, ASPRV1, PPP2R1A, TXN2, C6orf52, TRIM5, TIPIN, USP6NL, SULT4A1, CMTR2, RSPH4A, CTU2, WNT10B, RRM1, HECA, TIE1, PTOV1, SLC25A44, KATNA1, RTL10, ITIH4, NOXA1, KLHL12, AUP1, RPL36, NME6, ZNF584, THNSL1, CTHRC1, OAS2, HYI, SPA17, GRWD1, ARPC4-TTLL3, UQCC2, ACADM, HAPLN4, DRC9, ARHGEF19, KMT5B, HES4, YJEFN3, ZNF195, ZDHHC17, WBP2NL, SP6, XRCC6, LIPT1, TCTA, FABP7, DND1, CFAP70, LBHD1, FAHD1, RBM19, MEAF6, CCT8, CAB39, EFHB, UBASH3B, ATP6V1E2, GEMIN4, CENPQ, SEMA4F, GINM1, TRIP13, TPPP, CFL1, SPON2, MCM3AP, HPS4, NAPRT, RPL37A, SETD9, MOGS, KCNIP2, ZNF385C, NOP10, AZU1, MRPL43, NUDT19, DNM1L, BICRAL, ZNF286A, F2, ZBTB6, MTRF1L, ABITRAM, TCF19, CELF1, B3GALT6, ZNF432, MESD, SWSAP1, CARS1, NUP107, DHRS4, MCRIP2, CWC22, ATAD3B, TMED8, TMEM101, CPT1C, SLC2A9, RPRML, LYRM7, MYLK4, CDK5RAP2, PRR3, MCFD2, POMT1, CCDC74B, CERS5, ERGIC3, GPD1L, REEP5, CSRP1, NDUFAF1, TDP2, CNN2, UBE3B, HDLBP, SMUG1, CMPK1, CCDC13, UTP15, TELO2, USE1, LDHD, MTURN, UBE2Q2, RPL41, POLR2J3, ELP5, NAGS, IRGQ, PHACTR4, MED25, SCN11A, TIGD6, ACAD8, TBC1D32, FAM228B, SPCS1, ZNF496, HMGB1, AIRIM, TMEM43, LRRC73, STMN3, U2AF1L4, KRR1, NDUFS2, ZNF329, UBXN2A, KXD1, PCDHA8, GAA, RPL18A, SAXO2, ZMYND19, REV1, DTX3L, PAK1IP1, FMNL1, CLIC1, UQCC6, PCDHB2, INPP1, ACTR8, HMGCL, CPSF2, OSBPL5, MRTO4, WASHC3, SNAP47, TMEM87B, CRLF3, LRRC37A2, KIF15, LLGL1, PHPT1, TOMM5, CAPG, ENDOG, ULBP3, MAPKAPK5, CCDC152, ING5, LRRC56, TSEN15, STYXL1, RNASEH1, PPFIA4, ZNF34, LEMD2, AMIGO1, ALAD, RUFY1, AP2B1, RUNDC3A, LCLAT1, MED13, MTMR10, RNF175, UEVLD, IHO1, ARHGAP1, DNA2, FKBP2, DRC2, UCP2, P4HTM, NUP85, KAT8, TBCA, SHMT1, PWP2, NSMCE3, JRKL, C20orf203, WARS2, PTPN18, ZNF234, C6orf62, SGSM3, PCDHA4, TMEM126A, CLBA1, ZNF302, IFTAP, TAF1C, NVL, H2AC7, TAF6, CCNT2, ZFP69, TGOLN2, STOML1, AKR1A1, BSG, TOP3B, ARL17A, NDUFB6, SPECC1, RBM48, ALG12, CWF19L2, GUK1, ZFP2, LRRC4B, IFT122, AMT, RHEBL1, ENTPD6, ZIK1, MRPS21, PBX2, HSD17B12, TSPYL4, ZNF501, MCM9, RAB5A, CPNE2, FBXW12, RPL7L1, IWS1, ATP5MC3, MDFI, SNUPN, NUBP2, POLR2C, STPG1, SLC25A32, ABHD8, UNK, SLC16A9, CYP2D6, TES, PPP2R3C, RPL18, NAGA, BST2, DNPEP, PROCA1, TIMM29, GPR161, INPP5K, NMD3, OBSL1, IBA57, FOXRED1, MANBA, DYNLT1, NT5C3A, TLR10, PNMA8C, KNOP1, SPIRE2, CDCA8, MICA, MGAT5B, DNLZ, HFE, DNAJC18, PSMB5, RBP1, SPAG4, MGST3, HM13, NOVA2, HMBS, AK9, NME1, CCDC154, SYMPK, PDPR, OCLN, RNF227, QRSL1, ASNS, TIPRL, HAUS4, NUP43, TMOD3, FKBP11, BIN1, TIRAP, NDUFA10, PIK3R4, GFM1, ATP5MF, ZNF559-ZNF177, CYP2C8, TGFB1I1, RAP1A, SPINK9, GZMM, CCDC61, TMEM167B, ZNF155, RAB23, GET1, FERMT3, RPS17, STIM2, UPK3BL2, UNC45A, ACOT8, GTF3A, TTC21A, HLA-C, YBEY, PHETA2, BBS7, MATCAP1, FAM227A, MRPL51, CTSO, MRPS9, NPEPL1, METTL26, ZNF562, ZNF740, RNF7, PCDHB7, NTPCR, RPL12, PYGB, INSYN1, ARF4, RABGEF1, SKA2, LXN, NKPD1, SCO2, CDK11B, ZNF547, PRSS55, PTPN21, CATSPER2, ARPC3, ARHGAP27, ARF3, MEIS1, TTC13, CLCN2, TUBA1C, GGCX, ANAPC2, RPL8, EPB41L5, DYNC2I2, HSDL1, CFAP36, POLR2E, TMEM107, YTHDC2, MAP2K2, VARS2, CPT1B, ABCB8, BTBD9, PRDX2, NAPB, PPAT, LRRC75A, C1QTNF4, ZNF404, CPLANE2, PPCDC, PDCD2, HEXD, CARMIL3, WDR48, AKT2, ZNF100, OSCP1, ZNF671, CSKMT, TCP11L1, MTERF4, PMF1-BGLAP, CTSA, SPPL2C, HRAS, FAM133B, TTC9C, GDI2, MROH6, PGD, SLC5A6, MVD, ZNF311, DMWD, PGBD1, DHX37, HERPUD1, BLVRA, MRI1, LANCL1, MIB2, IFFO2, PCYOX1L, UBXN2B, DR1, ALG8, HADHB, S100A13, CHMP2A, CDKL3, EXOSC1, TRAPPC2B, NHLRC1, ZNF304, ARHGAP42, SPICE1, ZNF805, FAM227B, TMC5, G6PC3, RHOT1, CCT2, RPS16, VPS37B, ZFP41, RPS20, ITGA3, FHIP1B, RPLP2, XRCC1, ZNF528, SERPINC1, NOXO1, SLC25A46, GNL3, TNNT2, AXDND1, NUDCD1, KLRC2, RNASEH2C, GAB2, SPATA21, RBBP9, GALK1, GNPTG, MYG1, HGFAC, KLHL23, APOE, ANKRD10, ABCF2, TOM1L2, TUBGCP6, GDF9, IFI16, CCT6B, ATP6V1G2, TTC5, TIMMDC1, RPL13A, ZNF213, PARP3, GOLGA6L9, LY6G5C, ZNF91, CRCP, ZNF792, HLA-DQB1, YBX2, PLCD4, ZNF773, CTNNAL1, SLC35A3, ZNF28, PRPH2, MRPL30, TRIM69, LRRC14B, SLC35C1, PSMB1, RSPH9, TCF25, IRF7, METTL3, ZNF669, SLC9C2, PILRB, C17orf107, LYG1, CRELD2, BOLA2B, TBC1D16, SHLD1, PEDS1, ULBP2, DOP1A, MTIF3, NPM3, PSMD2, JAGN1, XRCC3, SLC4A2, LNP1, SULT1A1, KIF1B, HLA-DQB2, CDK10, CFAP92, CTBS, TBX15, CDC26, CMBL, ZNF418, GABBR1, FOXRED2, SLC35B4, ZBED8, SNRPC, GALM, TMOD2, IFT74, CKS2, PANK3, SELENOW, GPR26, ZNF549, CBR1, RPL13, CENPS, GNA13, FEM1B, NME2, ZSCAN18, TMA7, TAGLN, DNAJC9, MINDY1, HADHA, INA, MXRA7, ADAP2, TRNT1, RNASET2, ZSCAN9, ZNF879, SMIM8, PDE7A, PLEKHN1, GTF3C6, BCAT1, ERV3-1, PTGIS, SLC6A16, GALC, EIF1AD, GDE1, ATP5MC1, GTPBP10, GNMT, COL6A2, PDHB, PIGB, ZNF502, DHRS7, SCARB2, CLDN15, FAAP100, GLYCTK, DSCC1, ATP5MJ, ZNF232, TRMT61B, ZNF841, CYBA, RPA2, YJU2, MRPL10, LMF2, RPS13, DRD4, GOLT1B, CFAP91, SNAPC4, RHBDD3, MFF, ANKRD65, POMP, MZT2B, CORT, NDUFB10, MRPL39, MELTF, PCYOX1, NCBP3, HSF4, NBPF1, CARD8, RPUSD3, STAB1, VAMP1, KIF20B, STN1, RASA3, ARL9, ATP23, PSMA4, DALRD3, ALKBH8, TOMM40L, CFAP410, PSMG4, ACOT4, FBXO34, FASTKD2, COQ5, KRI1, TEFM, TTLL5, SNAPC5, MKNK2, B4GALT7, LYPD6B, C11orf65, LGALS1, USP36, ACYP2, CHPF2, LAMTOR5, SYNJ2BP, TPD52L2, PXK, MDC1, BOC, EML4, NUP42, PIWIL3, POGLUT1, SDHB, RPS14, CLK2, GPNMB, COQ7, TMEM196, WDR27, INVS, ITGAV, GMPPB, STK40, OVGP1, DKK1, CSDE1, LRG1, IP6K2, CASD1, MRPS7, GPR135, KLHL18, TVP23C-CDRT4, DAP3, PAXX, ALPL, WFDC3, TVP23C, PPWD1, MTIF2, ILRUN, RACK1, TRIAP1, RPS2, WDR18, CD164, ZBTB1, AGER, TLCD3A, TRPV3, NADK2, ABI3BP, HCN3, PRMT6, UFSP1, STARD6, CYP2D7, UBE2Z, CD320, SLC1A6, RPS8, PSMB7, C4B, TMEM116, MMUT, TBCE, RPS15A, GOT2, STMP1, FMC1, ALDH2, NFE2L3, TMEM248, TMEM259, EXT2, ZNF708, ZNF800, DNALI1, IQCN, AMH, CNOT9, ZNF112, WBP2, MOB3C, TMEM128, APOLD1, TM2D3, TSSC4, FYN, CENPX, C19orf18, CYREN, POP4, CAV2, LRRC20, CPPED1, AKAP13, B3GALNT1, SART3, CCDC142, DIDO1, LANCL2, ZNF75A, SNX17, NUTM2D, MGME1, TDG, TPM3, IRF3, USP13, TTI1, SDR39U1, NUDT3, ALG10, CENPV, ATRAID, CROCC, GPX4, NPR2, KRTCAP3, ZNF548, TTLL12, CYBC1, HES6, ANKRD26, H4C3, PCDHGA11, GOLGA3, SLC35E2B, ZNF134, NQO1, NXPH4, ABCA7, CBR4, RGP1, MPC2, CEP170B, CD46, PCMTD2, ZNF585B, MTFR1, EMC4, PNMT, TMEM216, DENND11, DHPS, CFAP44, NDUFV1, ECE1, DDX55, HP1BP3, RAB3D, HMX1, CLCN7, STAG3, TRMT10B, TUFM, RAD9B, PHTF1, FAM222B, DOHH, LIPA, EIF6, EXOSC3, LIN37, ABHD12, TMEM272, CDC16, DNAAF19, FTCD, ZGRF1, PLEKHA6, RFC4, TCTN2, POLDIP3, ZNF697, IL36G, TP53I3, SPACA9, TIMM44, ZNF30, NUDT22, PUS7L, CABLES2, TTLL7, DUT, IGFALS, GLT8D2, DDHD2, LCA5L, ACCS, BTBD1, ANKRD23, BMS1, ZNF417, CFAP210, FTSJ3, RMDN1, SRA1, GHITM, LY6G5B, KCTD20, ZSCAN31, WDR90, SASS6, SLC35D2, TOMM7, CAMLG, ZBBX, ZNF283, SLC4A1AP, IRAK3, TMEM179B, NEK2, ZNF615, TTLL3, LIMA1, PAPOLA, CCT3, SMDT1, NCAPD2, OR2B8, RNF215, TPM2, ADORA1, SMIM45, ZFP82, TNFRSF10B, NAA25, TTC31, DCBLD2, C15orf40, SNRNP40, POLR2L, LAP3, EXOSC8, TTC4, RRP7A, MTO1, PECR, ZDHHC6, MIDEAS, ASPHD1, CCT7, NPIPB9, SIRPB1, SYNDIG1L, NHSL3, ARNT, MSH2, SDCBP, SMIM17, TMEM81, NRIP3, FIBP, MRPL21, PEX6, TNFRSF1A, CHD2, TP53BP1, MAP2K5, TRMU, CSRP2, ANKRD36, ZNF391, PI4K2B, RCAN1, OPA3, SOD2, MROH8, PTMA, SKP1, HMGCS1, CPNE3, DNAH12, ZNF337, RBAK, ARHGEF7, CIAO3, RNASEL, RPL14, MLN, SF3B5, MYC, CEP43, PEX39, HEMK2, ARID3C, AFDN, SLC9A8, NUDT2, GCNT2, ZMAT2, CHLSN, DZANK1, ZNF117, ADCY10, OSBP2, CEP85, SELENOK, TSEN2, PTCH1, MED20, DDTL, ENGASE, ACAD9, RPAP2, CENPK, C6orf120, ZNF483, PARP2, UBA52, RALY, EIF3C, SLC35A1, TASOR2, RCCD1, TRMT13, EFNA1, ZNF586, MTMR6, ZKSCAN8, RGS14, PRADC1, VN1R1, NAT16, ZNF426, NME1-NME2, SENP1, GCLM, MAEA, NAPG, SLC27A4, ELP3, LRRC37A, ZNF624, CBLL1, IGHMBP2, CCDC181, SMIM20, IFIT5, ZKSCAN7, A1BG, GARIN2, WDR4, ALDH16A1, PCDHA10, XRRA1, GSPT1, CCDC25, PTDSS2, CD81, KCNAB3, GGA1, CATSPERG, MPP2, QRICH2, HDDC2, INPP5E, MRPS22, PRDM4, ZNF510, HEATR3, NINJ1, MCM6, OXLD1, GATM, ZNF419, GYS1, ACADS, NR2C1, DMAC2, LRRC8C, PGLS, CENPP, TMEM9, PACRGL, PDCD6IP, RAB32, PSMF1, ZNFX1, CARS2, YIPF5, RNF40, PPOX, SLC7A9, GPR35, EPS8L2, B3GALT9, DPH7, CCDC137, DDHD1, KANSL1, PABPC1L, MAPK11, ABCB10, LRP2BP, ERCC4, SLC25A24, ATP5F1A, UQCRHL, C4A, ZNF251, ZNF530, ATG10, ZNF730, QTGAL, FNDC4, ITPR3, EPS8L1, NINL, MORN3, NPIPB13, CYTH2, DDT, STPG2, CCDC40, METAP1D, CEP104, CCDC82, BCAR3, CSNK1G3, ZNF544, ZBTB24, ZCCHC4, PILRA, MPI, BAZ1A, HS2ST1, MRPL22, SENP7, CACNA1D, APTX, CILP, AGAP5, TSNARE1, GPATCH1, RC3H2, EIF2B3, FLOT1, WAPL, HHIPL1, FNBP4, PPIL1, KIAA0408, TAOK2, TMEM225B, RECQL4, RHOT2, RPS5, HAGH, NOLC1, POLR1H, MRPS31, FBN2, LASP1NB, ZNF324B, CCL4, KARS1, BBIP1, TNFRSF17, NAPEPLD, KIAA1143, ZNF132, SCFD2, C5AR1, KLHL7, DIS3L, PITRM1, LRCH3, ACBD7, SPDL1, ZSWIM3, NPPA, NOM1, ZNF780A, LZTR1, PISD, PPIL3, FBXL12, UVSSA, ACOT1, SNX32, VMA22, TMEM237, CCT6A, ARAP3, CAST, MLYCD, ZNF66, NT5M, VWA7, MTCL3, NR1D2, C17orf100, TDRD5, CTNND1, ZGLP1, EPHX1, EPCAM, MBIP, ZNF284, FAN1, IGFL2, TMEM185B, ZNF143, WDR82, RFC3, WFIKKN1, C12orf76, COPS7B, FNIP2, PCDHA13, ZBED8L, MALRD1, RMDN2, WBP1, CCNI, KANK3, MC1R, RFFL, TEX10, SREBF2, ZBTB40, RNF114, CDRT4, ANKRD54, AQP11, RHPN1, NMRK1, DBF4B, SPMIP6, PLEKHM1, TRIM23, ANO7, BTN2A2, VPS26A, MICAL1, DEMA1, POLR1D, SRP19, PIERCE2, EIF4G3, PELI1, CYP51A1, INPP5B, PSTPIP2, ARV1, FBXO42, ZNF343, IPO7, SMYD5, ZNF517, PINK1, RCN1, CEACAM19, IMP4, WDR6, APRT, PRPF4, NT5C2, DCXR, TRPT1, PTPMT1, STAT1, METTL18, KNSTRN, TCTN3, NOP56, ZSCAN12, SMCR8, APIP, POLR3K, RASA4B, MRPL42, COX6B1, B9D2, RBM43, LONP2, TARS2, AS3MT, POFUT4, INCENP, ZNF589, FAM120B, MED4, NUP54, TREX1, RABGAP1L, PYROXD2, FN3KRP, LARS1, ACO2, NEU3, KLHL24, RPS11, HSD17B11, AURKC, VPS53, TEF, GIGYF1, GLRX5, TIMCC, RPS7, BCL2L15, POP5, UFSP2, P4HB, HLA-F, MRPS18C, MIX23, AAAS, RMND1, RBSN, ZNF772, ZNF397, ELFN1, EIF2B2, CUBN, CHCHD5, USP40, HLA-DMA, VPS29, CCDC88A, SEC31B, TCEA2, MRPL15, HSPA1L, CNPY4, NMNAT1, OAZ1, SNRPN, DOC2A, NCBP2, TSR3, ZNF682, RNF157, CSTF2T, ZSCAN26, COX19, ZNF587, CBFB, RFXANK, CHAF1A, NIF3L1, SDF4, SKIC2, PRPF19, ADAT1, NDUFA6, TRIM66, ZC2HC1C, MTHFD2, IFITM3, CIPC, GFM2, PCDHA2, TAX1BP1, ZNF559, SLC41A1, TTC19, NPIPB2, MAP3K6, C15orf61, C2CD5, BLZF1, RPS3, CCKBR, RASSF4, BCKDHA, BEND6, ANAPC7, ATF4, HLA-A, RHBDL1, IST1, PAAF1, BLTP3A, CHUK, SMU1, PPP1R16B, DFFA, BORCS7, NBR1, LINC02210-CRHR1, CCNA2, CLOCK, ZNF500, LSM6, RTF1, PHF12, PPDPF, XKR9, ANKFY1, PNMA2, ARPC2, WDR45B, CHMP4B, RNF41, EEFSEC, RAB24, PMM1, SUMF2, ZNF446, WDR11, TADA2B, TNFSF4, SLC67A1, LGALS3, CCDC15, SLC5A11, PCCB, AP1S1, ZNF512B, SRP72, NECAP2, DDX27, HMG20A, NDUFAF6, HMGXB3, ARL14EP, ZNF593, USP35, DMAC1, EPPK1, SCAND1, BCL2L2, KIAA0753, KLHDC8A, ELAC2, DCAF13, NMRAL1, DEPDC7, YEATS4, IKBIP, ZNF576, PDIK1L, TMEM165, MGAM, GINS1, KPNA5, LDB1, POLR2B, GATB, EIF3F, COX4I1, MAPDA, TRIM47, SH2D6, METTL21A, GPC2, DNAJB12, SLU7, ATP5MC2, CYP21A2, PITPNM3, EXO5, SERINC3, CSTB, PPP1R12C, ZFP1, SMURF2, NATD1, OSBPL7, RWDD2B, ATG12, ZSCAN23, NUDCD3, KLHL25, RBBP5, PEX12, UPF3A, DHX30, MRPL53, TRPM4, SPATS2, ZNF749, SF3B2, SNRNP27, TSPAN31, ANAPC13, NXN, TYMS, ST8SIA1, UFL1, ZNF84, CSAD, CEP68, SLC37A3, BRK1, NARS2, SPATA7, TGFBRAP1, TSGA10, ERCC1, TICAM1, COX7A1, ZNF529, LTBP3, CCDC127, SETD6, ZNF334, RGPD8, PRKAB1, TMEM245, RPS26, NT5C, ZNF639, PIGV, PRIM1, LIG3, ZNF266, SLC35F5, TMED2, DSE, DDX19B, ZKSCAN3, PSMC5, FDFT1, NUDT13, AKAP3, PPIL4, COG4, CLEC4M, TGM1, ZWILCH, DHRS1, PCDHB4, MTMR9, CORO7, BOLA2, RABL2A, NDUFS1, MRPL47, PPIG, SNX19, NDUFB3, TOP3A, ODAD3, GEMIN7, TBC1D26, RNF24, EIF5, CENPH, COG8, WDR5B, ZNF660, ZNF507, NIP7, SMAP1, BAIAP3, WDR46, C6orf163, HIBADH, NPIPB12, ZNF543, ZNF696, SLC25A51, OGFOD3, DNAJB4, ZNF606, KRT23, FASTK, WDR31, ZNF623, CBX3, EEF1AKMT3, NSA2, ADAR, ZNF585A, ZNF670, CERCAM, L3HYPDH, HEMK1, PPP1R37, NUMA1, ERRFI1, FBXO43, UBXN6, FHOD3, CKAP2, TRNP1, ADGRD1, HTATIP2, BTN3A1, FBXO22, CNTROB, ACTR1A, SCRN2, LCMT2, HMMR, CBR3, RLF, JKAMP, CFAP97, NT5DC2, PLPP5, TEKT3, TMCC2, VCF1, RPUSD2, ZSCAN16, LNPEP, KIAA1671, POLR3H, SH3PXD2A, ACOT2, POLI, ZNF260, BNIP1, NDUFS5, ZNF93, KIF1A, MORC3, GALNS, TSTD2, GCFC2, VAT1, GLYATL2, MMP23B, TTC7A, PRPF6, CLEC18A, INTS14, DHX32, RPL32, KANSL2, ALDH1L2, S100B, IPO4, EYA3, PRLHR, TXNDC5, CHCHD2, MITD1, GLIPR1L2, VPS4A, TIMM10B, CFAP119, MAPK13, MMAB, C18orf32, FRAT1, P4HA1, CNKSR1, GPSM1, PIPOX, RARS2, SHC2, HSP90AA1, PFN4, SAPCD1, RBCK1, SMIM26, UTP25, DDX59, HMCES, WBP1L, ATP5IF1, CAVIN4, PCSK7, COX14, RETSAT, ARL17B, ZNF583, ZNF713, SYNJ2BP-COX16, EFCAB14, TAS1R3, TRAP1, SNRPG, MTCL2, NSF, SSR1, BPGM, TSTD1, CRYGS, ALS2, CSGALNACT2, GRAMD4, SZRD1, TMEM50B, SUPT5H, MADCAM1, SMPD2, DESI1, PSMD13, RMI2, FAM149B1, HACD2, RPS23, MRPL48, ZSWIM7, SYNE3, FIRRM, CFAP96, MED28, ZNF268, INO80B, RFLNA, GCSAML, ZNF681, BPHL, CFAP46, NRG4, ENTPD3, ZNF577, SNF8, DIPK1B, TMC4, PCNX4, DYNC2I1, NT5C3B, HSDL2, RNPS1, INTS10, CCDC57, H4C13, CDIP1, TMED5, CASC3, TMEM232, GDF11, F11R, HBA2, TOP1MT, ANKRA2, GPR137, KLF16, IVD, ST3GAL6, NUAK1, SFXN2, EIF4A1, CNGA4, YKT6, TMEM205, DPP9, GNL2, CCNC, GAPDH, CASP9, BTG2, NEK11, KCNA3, EFCAB13, MARK3, STX3, ZNF846, TPRKB, GPR108, PPP1R15A, ELAPOR1, NAXD, CHCHD4, FAS, CHMP4A, ZSCAN21, HLA-DRB1, ESYT2, PPM1M, GOLM1, MYDGF, FAM8A1, IK, RPS24, DCAKD, RAD52, ERVK3-1, STX16, MKLN1, CNN3, ACKR1, ARL16, LGI4, CENPN, MISP3, NCBP2AS2, RNFT1, FRMD6, ZKSCAN1, ZNF568, DGKA, BOLA2-SMG1P6, MADD, EFCAB6, RNF216, RNF169, ZNF607, CYP1A1, ZNF169, GTF2H4, GATC, TNIP1, LRP11, TRAPPC2L, TMEM17, VMP1, AHCY, GSTZ1, MASTL, EXOSC6, PVRIG, INTS11, CAPN2

Column: Supplemental_Table_S13.xlsx-Overlap-Unnamed_3
Genes (190): RNASEL, SYT14, KCTD7, TDRD5, GALC, FAM167A, TBCE, CNKSR1, SRA1, LRRC37A2, EXOSC6, RPN1, C20orf203, GLT8D1, C1QTNF9, C12orf60, RABGEF1, INPP1, EPB41L5, HBS1L, INTS10, SLC35A1, GPNMB, LMBR1, ZSCAN26, LCN15, FRRS1L, ATAD3C, DYNC1I2, DDX59, SNX19, KNOP1, CD46, ZSCAN31, ARL14EP, LYVE1, PSMD13, LCA5L, CLHC1, NPIPB2, APOLD1, ATG10, HSD3B7, KANSL1, SPTSSB, PEAK1, SPDYE1, ARL17B, GNMT, CCDC40, CWF19L1, ZNF334, YJU2, RBL2, LATS1, SERPIND1, ARHGEF28, LSM6, CCDC32, PI4KA, REELD1, NUP42, EEF1AKMT3, ETV7, SLC35F5, PAX8, PDE5A, KLRC2, NMRK1, ZDHHC20, GLIPR1L2, RMI2, DAB1, ZNF552, MGRN1, TRMT10B, FAM162B, CENPM, ZDHHC21, MAPT, ZNF623, ACTA2, GET1, APIP, ZNF429, ALDH8A1, FAM184B, HLA-DRB5, RNF175, UBA6, ARFGEF2, DPYSL5, DENND2B, WBP2NL, SLC9C2, POLI, DBF4B, CCDC57, CORO7, POFUT3, PNPLA7, MEIOB, FN3K, ZNF404, HLA-DMA, NPIPB9, CCDC125, SNX8, NRG4, NQO2, TARS3, HLA-DRB1, RNF144A, SPATA7, PBRM1, ZNF253, ARL16, MCF2L, WSB1, SCARB2, RSPO4, SPINK9, MALRD1, CDK10, CLEC18A, ZNF682, CENPP, TAF1C, NAPG, LRRFIP2, CERS5, CRHR1, ZNF100, USP40, XRRA1, ECPAS, EFHB, PHACTR4, EFCAB13, CDIP1, ZKSCAN1, H3C6, CLEC2A, NT5C2, HLA-DQB1, MTHFR, FAM120AOS, CFAP119, SMUG1, HLA-A, RPS26, PM20D1, DIPK1A, TOGARAM2, DSCC1, MAPDA, FERMT3, TMPRSS11A, LRRC37A, MSH4, ALOX5, GRK4, RNF157, AS3MT, TBC1D26, TRPV2, FAS, CYP2D6, MGAM, ACYP2, CCDC163, ZNF266, KANK3, TIE1, ZNF589, PPHLN1, HLA-DMB, PRPH2, PEX6, ARL17A, OPN4, SNAI3, PSMB5, SNX29, GALM, WNT8B, ECM2, SF3B2, TIPIN, GAB2

Column: Supplemental_Table_S13.xlsx-Overlap-Unnamed_11
Genes (420): VN1R1, IRAK3, RABGAP1L, ZNF426, SLC25A51, POLR1H, FAHD1, ZC2HC1C, IGFL2, ACTR1A, TCF19, IGFALS, LCA5L, NAPG, CHRNA5, ZNF417, CLEC18C, DENND11, NMD3, TPPP, ZNF568, TMEM248, AS3MT, FBXO22, OXLD1, NOM1, KLHL18, TDRD5, SESN2, NDUFA6, ZNF708, ZKSCAN1, PCDHA8, H2AC7, SNAPC5, GNMT, RABL2A, C12orf60, TBC1D16, ZNF419, ARL14EP, CLEC18A, TSFM, DDX59, METAP1D, ZNF506, LRRC14B, ZFP30, USP40, EXOSC3, NPPA, TRIM66, ITIH4, NRG4, ZSCAN16, PSMA4, LSM6, STAG3, CCDC137, ZCCHC9, CRCP, PLEKHM1, PSMB5, ZSCAN23, CATSPER2, ZWILCH, BORCS7, UBE2Q2, HLA-DRB5, GINM1, MCM9, TIE1, RBM23, PHACTR4, PRPH2, GAA, ZNF404, MLN, SCARB2, LANCL1, ZNF623, TARS3, ZNF410, SLC35F5, UQCC2, SNX19, RNASEL, DDT, ZIK1, INTS10, ZNF208, DIPK1A, DDX19B, PGBD1, MED28, FN3KRP, GATM, CFAP119, EFEMP2, MROH6, NT5DC2, HAUS4, ZNF311, KAT8, NME6, NAPRT, PCDHA4, H4C13, HLA-A, CNPY4, RPS23, ACOT2, SKIC2, RSPH4A, SLC68A1, MGRN1, ARHGAP27, SULT1A1, NXPH4, ZNF561, ABITRAM, PILRB, DPH7, NSF, CENPH, SLC35A1, ZNF260, TAF6, BCAR3, TSPAN31, CCNT2, PABPC1L, CEP85, KPNA5, ZKSCAN8, CTNNAL1, LIMA1, NUDCD1, GNL3, YJU2, KLHL7, ZDHHC20, SPCS1, ARL17A, TMEM245, KLHL42, ANKS3, TIPIN, SF3B2, CHLSN, ZSCAN12, KLRC2, SLC67A1, EXOSC6, SH3BGRL3, CHMP4B, DBF4B, QTGAL, ACOT1, NARS2, CORO7, RNF157, OSBPL5, EIF3C, PACC1, MIDEAS, ARL17B, DSE, CCDC88A, MLH3, C19orf18, LRP11, RPUSD2, NPIPB9, LY6G5C, RNF40, ZNF493, MLH1, CENPP, PEX39, SPPL2C, CERS5, DR1, GALC, SPINK8, PRKAB1, USP35, FEM1B, COX14, CNKSR1, NMRK1, TUFM, PDIK1L, ARL16, XRRA1, ZNF773, UTP15, CRLF3, ZNF266, FNDC4, SLC41A1, NUP42, ELP1, GET1, CDIP1, MRPL20, SMUG1, ZNF593, OR2B8, TRMT10B, ZNF552, TM2D3, LCMT2, NMRAL1, AFG2B, ZMYND19, ZNF253, AGER, KANK3, ZNF772, LGALS3, TMED5, EFCAB13, WBP2NL, FAAP100, ZMAT2, MALRD1, CARS1, ANKRA2, PDPR, MVD, ZNF429, ZNF483, QRICH2, ZNF257, PILRA, PCDHA2, TAS1R3, PNPLA7, NEU3, WDR82, CD46, ZFP82, KANSL1, FAS, OMA1, HLA-F, CCDC57, PBX2, LINC02210-CRHR1, FRRS1L, SMDT1, HLA-DMB, MCM6, ZNF334, ACYP2, ZNF549, SMIM8, ACAD8, EEF1AKMT3, KCTD20, B3GALT6, MGAM, TNFRSF17, HLA-DRB1, DDTL, RPS26, EPB41L5, SERPINC1, NUDT22, PCDHA13, GIGYF1, ZNF641, IST1, ZSCAN31, PSMD13, ZNF98, OR9A4, SENP1, TAS2R4, TBC1D26, DSCC1, NBR1, NAGA, PLEKHN1, PHETA2, VWA7, RBL2, ARIH2, SRA1, TAS2R5, ZNF286A, ZNF589, ZNF559, HYI, RPLP2, CCDC40, NUDCD3, POLI, LAP3, ZNF587, CCDC163, DNAAF19, RNF169, PCDHA10, ZNF418, GPNMB, RARS2, TMEM87B, HLA-DQB2, FBXW12, CDK10, GLYCTK, TAF1C, ZNF814, LRRC37A2, CHUK, TRMT61B, WTAP, HSPA1L, B3GALNT1, ZNF682, COG4, C20orf203, HES4, KIF20B, PDCD6IP, CYP21A2, NOVA2, WARS2, C4B, TP53BP1, AXDND1, SEC31B, GAB2, APOLD1, ZNF500, ZNF585A, RMI2, NUP54, HLA-C, C6orf163, C4A, ZNF100, ATP5IF1, ZSCAN26, NUP43, VAT1, PCDHA12, WAPL, WBP1L, STAB1, EIF2B2, CD320, ZNF93, MEIOB, PTPN21, INPP1, ZNFX1, ZNF846, SPATA7, CYP27B1, LRRC37A, EFHB, SLC9C2, ADAP2, PTGR2, FBXO34, TRPT1, ACADM, MAPDA, CLIC1, KATNA1, ATG10, SULT1A2, GRK4, FKBP2, APIP, NPIPB2, MTIF2, ZNF559-ZNF177, ZFAND2A, RAB5A, LEMD2, RABGEF1, HLA-DMA, ARRDC1, KRR1, UTP25, PRR3, GALM, EPPK1, H2BC6, ZKSCAN3, VARS2, TPST1, FERMT3, CYBA, PEX6, KNOP1, GLIPR1L2, RPL7L1, ZNF607, MC1R, NT5C2, SPINK9, HMG20A, MRPL42, MBTPS1, MICA, DIPK1B, ATG14, ZNF587B, RNF175, GOT2, STARD6, CYP2D6, ALDH8A1, PSMF1, CD151

Column: Supplemental_Table_S13.xlsx-Overlap-Unnamed_12
Genes (421): CRCP, SNAPC5, WTAP, PCDHA8, LRRC37A, ARL17B, TSFM, C20orf203, ANKRA2, MLN, APIP, NARS2, GET1, PILRA, CYP21A2, POLI, GNMT, SERPINC1, UBE2Q2, CD46, ZNFX1, TBCE, H4C13, PCDHA12, LCA5L, CD151, ZNF98, FRRS1L, LEMD2, SLC9C2, PLEKHM1, WBP1L, GATM, PHACTR4, C12orf60, PSMB5, GALM, C4A, SULT1A2, NOM1, LY6G5C, WDR82, LRRC14B, SLC35F5, TPST1, SLC35A1, MIDEAS, ATG10, ZNF253, MALRD1, CYP27B1, PGBD1, PSMF1, SMIM8, FKBP2, SLC25A51, DNAAF19, FBXO34, ATP5IF1, GALC, CTNNAL1, HLA-F, PCDHA2, VAT1, HMG20A, CEP85, SLC67A1, RMI2, H2AC7, SPINK9, NT5DC2, MEIOB, TBC1D26, CHLSN, NDUFA6, ZNF641, ZNF418, UQCC2, CYP2D6, ACTR1A, C19orf18, QTGAL, PABPC1L, LRP11, TIE1, EPB41L5, MLH1, ABITRAM, ZSCAN16, RARS2, BCAR3, ZNF708, AFG2B, LSM6, ZNF552, ITIH4, RNASEL, SMUG1, NOVA2, MRPL20, NSF, NMRAL1, ZNF483, WBP2NL, CCNT2, KLRC2, TM2D3, DIPK1A, SENP1, PRKAB1, TRMT61B, SH3BGRL3, MGRN1, SLC68A1, ACOT1, TAS1R3, TDRD5, INTS10, TMEM87B, MROH6, PCDHA13, KATNA1, NRG4, NPIPB9, KNOP1, ZNF500, TMEM248, MRPL42, CHUK, MAPDA, PRR3, MBTPS1, ZNF772, FBXO22, KANK3, ZNF266, LCMT2, PDPR, EFEMP2, PILRB, ZNF682, EIF2B2, WAPL, DSE, B3GALNT1, TRPT1, PLEKHN1, RPS23, HLA-C, PTGR2, GAA, EFCAB13, ZNF589, CFAP119, SRA1, IRAK3, ZCCHC9, CATSPER2, SOD2, ZNF311, GOT2, ZNF814, ZC2HC1C, KCTD20, RNF157, BORCS7, PEX39, TBC1D16, OXLD1, ZSCAN31, MCM9, FAHD1, OMA1, NAPG, ZNF417, ZNF426, TAS2R4, DDX19B, TMEM245, ZMAT2, ADAP2, SLC41A1, CLEC18A, NUP43, FN3KRP, RPS26, INPP1, LRRC37A2, GLYCTK, EXOSC6, LIMA1, FNDC4, ACYP2, PDIK1L, NBR1, ARIH2, OR2B8, ZNF208, HES4, ZSCAN26, KIF20B, TCF19, DBF4B, ZNF257, PRPH2, RNF175, GINM1, VARS2, ZNF585A, MTIF2, HLA-DQB2, TMED5, SF3B2, ZNF568, FAAP100, TNFRSF17, TP53BP1, CNKSR1, ARHGAP27, DDX59, COX14, LANCL1, RNF169, STAG3, ZNF100, ZNF559-ZNF177, IGFALS, ARL14EP, USP40, LINC02210-CRHR1, CNPY4, CYBA, CCDC163, ZKSCAN8, ZNF623, ACADM, PEX6, ZNF334, KAT8, USP35, KRR1, DSCC1, ZNF587, PDCD6IP, ZIK1, NUP54, HAUS4, QRICH2, PACC1, ZNF93, CRLF3, HFE, METAP1D, AS3MT, DDTL, KLHL18, SULT1A1, AGER, AXDND1, TAS2R5, TPPP, STARD6, SPINK8, NT5C2, ZNF404, DR1, CDIP1, MVD, ZNF559, ZNF506, POLR1H, NUDT22, RBL2, TSPAN31, VWA7, NEU3, RNF40, GNL3, ZNF549, FEM1B, KLHL7, MLH3, C6orf163, ELP1, TAF1C, TAF6, NUDCD3, PCDHA4, ZFP82, ZNF429, TARS3, ZSCAN12, RABGEF1, WARS2, RAB5A, TRMT10B, EFHB, APOLD1, PBX2, GAB2, PCDHA10, MCM6, TUFM, CERS5, DPH7, SNX19, SKIC2, NAGA, OR9A4, KLHL42, SESN2, ZMYND19, KPNA5, OSBPL5, ZNF846, STAB1, LAP3, IGFL2, SEC31B, MED28, HYI, NPPA, B3GALT6, FBXW12, ZSCAN23, VN1R1, ZNF773, HLA-DMA, CD320, ZNF286A, ZFP30, EPPK1, CCDC137, CORO7, LGALS3, PTPN21, SCARB2, HLA-DMB, DENND11, RBM23, C4B, RSPH4A, NUP42, TRIM66, CCDC40, CENPP, PHETA2, CCDC57, GPNMB, EEF1AKMT3, DIPK1B, ZFAND2A, ZWILCH, RPUSD2, GIGYF1, UTP15, ATG14, ALDH8A1, ANKS3, NMRK1, ZKSCAN3, SMDT1, CLIC1, NMD3, NXPH4, SPCS1, UTP25, GLIPR1L2, ACAD8, IST1, CHMP4B, ZNF561, FERMT3, PNPLA7, RABL2A, EXOSC3, NUDCD1, HSPA1L, COG4, ZNF493, ARL17A, ZNF260, TIPIN, FAS, ZNF410, SPPL2C, HLA-DRB1, XRRA1, PSMD13, PSMA4, CLEC18C, YJU2, CCDC88A, SPATA7, RPLP2, EIF3C, ZNF419, MC1R, HLA-DRB5, HLA-A, MGAM, ZDHHC20, RPL7L1, ZKSCAN1, NME6, ACOT2, DDT, ZNF593, ARRDC1, CENPH, ZNF607, RABGAP1L, GRK4, CDK10, KANSL1, CARS1, ARL16, MICA, NPIPB2, ZNF587B, NAPRT

Column: Supplemental_Tables.xlsx-Table_S7-Unnamed_2
Genes (34): SOX4, GABPA, MITF, JUND, SREBF2, ELK4, SREBF1, TFE3, TP53, FOSL1, SOX10, SOX3, ZBTB33, THAP11, ELK1, USF1, ETV1, ELF1, TFEB, ETV4, ELK3, BHLHE41, MLX, ZNF143, YY1, FOSL2, NRF1, SOX11, ETV5, BMAL1, JUNB, BATF, ATF3, SOX2

Column: Supplemental_Tables.xlsx-Table_S9-Unnamed_3
Genes (427): SOX13, STAT2, SOX18, ESRRA, MSX1, HESX1, ZNF682, ZNF528, MYBL1, ZSCAN29, ZIC1, NFIA, ATF7, PRDM1, KLF17, EGR4, SP2, GATA4, VSX1, HIF1A, TBX1, NR4A1, REST, SRF, VENTX, SNAI3, ZIC4, SOX4, TEAD2, ATF4, PROX1, STAT3, ARNT2, BHLHE22, KLF5, PPARA, NR6A1, PAX3, NR2C2, ZNF274, SOX10, TCF7, MXI1, HEY1, TEAD1, KLF9, MEF2B, MEF2D, ZIC3, HNF4G, SPIB, NFYB, ATF2, LEF1, NR2F2, DMRTA2, XBP1, POU5F1, RXRB, TP63, ZIC5, SPIC, FOSL1, EMX1, INSM1, ZBTB33, HNF4A, FOSB, MNX1, RFX2, FOXF2, MSC, RELA, KLF4, POU3F2, RFX1, ZNF382, RXRG, MTF1, ETV3, PRRX1, NRF1, ELK3, NFATC2, EGR2, EGR3, ZNF684, ZNF652, SOX15, SCRT2, OLIG1, THAP11, SNAI1, GATA3, NR1I2, HES5, YY2, DBP, PBX1, HMBOX1, FOXC2, TGIF2, ZNF354C, VAX2, PAX7, ETS2, MLX, ELF4, SNAI2, PAX6, CREB3L1, POU6F1, GRHL2, GCM2, IRF4, ESR1, ZNF140, ARNT, GLIS2, MEF2C, NR1D2, MEIS3, IRF1, SOX12, GABPA, ZBTB26, RELB, CENPB, KLF3, ZNF16, NR1D1, JDP2, TGIF1, MAFF, TBX15, IRF8, NR3C1, FOXC1, E2F6, NFE2L1, PPARG, FOXK1, KLF6, DRGX, CEBPG, NR1H4, ZNF263, HES2, BCL6, FOSL2, SREBF1, ATF3, ETV1, OLIG2, HSF2, TBX5, NFIX, TCF7L1, PKNOX1, CREB3L4, TEAD4, SOX21, GLI2, KLF13, ZNF148, KLF11, ZBTB6, TCF4, SPI1, PLAG1, VDR, TFAP4, POU3F4, TP73, SP9, NEUROD1, CREB3, NRL, ZBTB7C, ZNF75D, CREM, TBR1, DLX6, POU2F1, ZNF740, POU4F1, EOMES, DLX5, FOXG1, NFYA, MEF2A, CTCF, MEOX1, ZEB1, MEOX2, TEF, NFE2L2, ZNF384, ZKSCAN1, NFKB1, MYC, ZNF341, MAFG, VAX1, ZBTB7A, ZBED1, MAZ, POU2F2, KLF2, SP4, NFIL3, POU3F3, EHF, GLI3, TCF12, FOXK2, PBX3, ATOH7, CLOCK, PPARD, MSX2, EBF1, CUX1, SIX1, ESRRB, PROP1, NFATC3, SOX8, MZF1, RFX7, GMEB2, CEBPD, MITF, ASCL1, ETV2, CREB1, ZNF460, PLAGL2, DMRT3, HNF1B, BACH2, RREB1, NEUROD2, RHOXF1, CEBPE, ZBTB7B, VEZF1, RORA, SMAD2, ALX3, TFAP2E, ZBTB32, ETV6, TWIST1, FOXP2, BATF3, RFX4, ERF, SMAD3, SP8, ZNF135, KLF10, ONECUT1, GATA6, HES6, GRHL1, MEIS1, TP53, ONECUT2, PKNOX2, HOXD3, FOS, IRF6, GATA2, RORB, THRB, TAL1, ZNF143, ZNF24, ELK1, TBX2, HIC2, MNT, RXRA, ZNF449, RUNX2, KLF15, TCF3, FOXO3, CEBPB, NHLH2, HES7, TFCP2, JUND, THAP1, E2F1, FOXA3, GBX1, FOXO4, ELF1, NFKB2, NR2C1, NFATC4, PBX2, SMAD5, NFYC, MYB, E2F3, EMX2, RFX3, TFDP1, EGR1, ZNF136, RARB, NR4A2, USF1, HSF1, TBX18, IRF3, HES1, AR, ERG, RUNX3, RUNX1, HNF1A, E2F7, TBX6, NR1I3, SOX9, POU2F3, GLIS3, PRRX2, SPDEF, ELF2, REL, FOXD1, PRDM4, ZFP57, E2F4, IRF7, MYCN, RFX5, TBX21, ELK4, MLXIPL, TBX19, BHLHE41, STAT1, EBF3, MGA, BATF, LBX2, BACH1, RBPJ, NR3C2, TFEB, IKZF1, BCL6B, NR2F1, KLF16, ARGFX, LHX2, OVOL2, FLI1, GATA1, HLF, MEIS2, ZNF282, TFAP2C, NR1H2, FOXP1, RARG, ETV5, TLX2, NR2F6, ETV4, SOHLH2, OTX1, NHLH1, SCRT1, ZKSCAN5, TCFL5, SP1, JUNB, SOX2, SP3, POU3F1, ZBTB12, ETS1, ZNF317, IRF9, HSF4, PAX5, CUX2, TFE3, TCF7L2, MAX, MAF, MAFA, FOXH1, NFIC, JUN, LMX1B, HINFP, LHX6, ZNF410, FOXN3, USF2, RARA, MAFK, GLIS1, SREBF2, POU6F2, ESR2, IRF2, TEAD3, OSR1, IRF5, BARX2, ATF6, YY1, BHLHE40, NFIB, CEBPA, TFEC, HEY2, SMAD4

Column: Supplemental_Tables.xlsx-Table_S15-Unnamed_1
Genes (107): POLI, TARS3, LINC02210-CRHR1, RNF157, CCDC40, CFAP119, GRK4, EPB41L5, LCA5L, MAPDA, LSM6, GALM, ARL17B, MGAM, XRRA1, NUP42, HLA-DMB, EXOSC6, DDX59, CLEC18A, KANK3, SPINK9, ZNF253, CERS5, DBF4B, CNKSR1, GAB2, GET1, CD46, INTS10, LRRC37A2, ZNF100, TAF1C, ATG10, PRPH2, TBCE, APIP, MALRD1, YJU2, INPP1, ZNF334, LRRC37A, ZNF589, EFHB, SMUG1, RMI2, GLIPR1L2, ZNF266, PHACTR4, NAPG, TDRD5, RNASEL, ZNF404, ZNF429, EEF1AKMT3, CENPP, WBP2NL, AS3MT, TIE1, SLC35F5, PEX6, RABGEF1, HLA-DRB5, FAS, HLA-DMA, CHRNA5, ZKSCAN1, CCDC163, CDIP1, MGRN1, PNPLA7, SNX19, RBL2, SF3B2, ALDH8A1, KANSL1, SLC9C2, CDK10, NMRK1, NPIPB9, TIPIN, ZDHHC20, CYP2D6, ZNF682, NPIPB2, CORO7, GNMT, ZNF552, NRG4, FRRS1L, ZSCAN26, DSCC1, ARL14EP, PSMD13, SCARB2, GPNMB, SRA1, NT5C2, GALC, HLA-A, TRMT10B, ARL16, USP40, FERMT3, KNOP1, APOLD1, HLA-DRB1

Column: Supplemental_Tables.xlsx-Table_S19-Unnamed_8
Genes (7): MAPT, LRRC37A, CRHR1, ARL17B, ARL17A, LRRC37A2, KANSL1

Column: Supplemental_Tables.xlsx-Table_S37-Unnamed_1
Genes (5): ACTB, PLEKHO1, RORB, TOM1L2, NGEF
